Paper: PMC9444064
Gene lists read by software from the paper's tables and supplementary files (Rummagene). Names were converted to human gene symbols, whatever the organism studied; row order is not kept.

Column: Table_2.xlsx-Sheet1-Unnamed_4
Caption: Click here for additional data file
Genes (469): LAIR1 CALCB TNFRSF8 GHSR CD99 CCL25 LEFTY1 LGALS9 TSLP COL1A1 GPR37 CADM1 CXADR DSG2 KIR2DL3 FGF7 ANGPT2 DLK1 NAMPT EFNA1 NGF GPR37L1 TNF KNG1 XCL1 UCN F10 HLA-A PRLHR NPR1 CDH1 IL15 FFAR2 IL1B NCAM1 ADORA2A NOTCH2 IFNG TNFSF11 CADM3 OXT FZD7 MADCAM1 CCR6 IFNA1 GALR2 RYK LGR4 GPR42 EFNA3 VEGFA APP GDNF TNFRSF13B RSPO3 MERTK TNFSF14 NGFR EDN2 ICAM3 TNFSF9 COL4A6 NTF3 COL7A1 CSF1 WNT2 NOTCH3 TNFRSF1B ACVR2A LRP6 EFNA5 BMP7 EPHA4 CCL11 INHA COL6A3 FLT1 RSPO4 ERBB4 CCR3 GAST CD55 DSC2 KLRB1 COL8A2 APLNR RSPO2 COL2A1 COL28A1 RXFP4 GRN CCL3 EFNA4 TNFSF18 JAM2 CXCL2 CCL3L3 CD52 COL9A3 PGRMC2 EPHB3 PLG VCAM1 FGF17 COL4A5 KDR PTPRC CXCL3 MIF PLXNB2 EPHA8 TNFRSF13C FGF5 FLT4 COL20A1 COL6A6 TFRC EPOR VWF PYY LAMC1 HLA-DPA1 ADRB2 TFF1 WNT5A CTLA4 CD48 PLD2 GALR3 GRIN2A PDGFB ESAM GPR19 DPP4 COL5A1 TTR AVP HLA-F VSTM1 GDF11 FZD6 EPHB4 ADGRV1 IAPP IL4 IDE FLT3 SPN IGF1 CCL22 COL9A2 COL9A1 HLA-DRB1 TEK GRIN2D LAMA3 CD74 CSPG4 GCG THY1 CLEC2B FAM3C KIT SEMA7A L1CAM CEACAM8 IFNB1 GP1BA EPO TGFB3 DSC1 PMCH NRG2 COL5A3 CXCR6 COL13A1 NMS LILRA4 HLA-C NCR3 CCR10 ADORA3 ERBB3 BTLA CCL8 VGF CCR7 CD46 SIRPA AGRP IGFL2 SEMA3E EPHB6 CXCL1 IL6 PLAUR PROS1 CCL4 RLN1 CX3CR1 ICAM1 TNFSF13 NRP1 COL17A1 TNFSF12 ADM CXCL13 C3 GRIN2B PLXNC1 ACKR2 ALOX5 TGFB2 PRL ACE2 GALR1 VIP LEP TNFRSF10B COL11A2 LAMP1 COL4A4 PLXNB1 SCGB3A1 FGF19 SSTR1 CD200 TNC ICOSLG CEACAM6 COL19A1 BDNF GH1 CCK PECAM1 GHRH RSPO1 ADCYAP1 PROKR1 CCL24 TNFRSF10C CCR2 GRP EGFR CXCL5 PDGFA CCL5 CD28 SEMA5A ADGRG5 NMU NPR2 CCL16 FPR3 CXCR3 WNT3A COL3A1 CRH CD6 NRP2 CCR8 FGF1 ROS1 F11R ADGRL1 LTBR COL4A2 CMKLR1 WNT7B ARTN ACKR3 CCR1 CRTAM GHRHR COL18A1 GIP PVR SELL THBS1 PTN EPHB1 SCT COL11A1 LTA TNFRSF11B CD47 INHBE WNT7A GPR75 CD70 CXCL8 IGFL1 COL1A2 C5 XCR1 ICAM2 CSF1R WNT4 FZD9 PTGIR WNT2B CORT GUCY2C VTN CXCL10 IL37 COL6A5 ICAM4 TNFRSF1A CXCL11 FGF10 TG ANXA1 TNFSF10 SELP CD27 CCN6 COL4A3 CMKLR2 GPHA2 NOTCH1 C5AR1 AXL COL16A1 QRFP CALCR PLA2G2A COL4A1 HLA-DPB1 CRLF2 NPR3 COL14A1 HCRT KISS1 PTGER3 LGR5 BMP8B COL10A1 FN1 KLRG2 TGFB1 EPHA2 PPBP HLA-DQB2 COPA EGF NTSR1 CXCR1 DLL1 PPY CSF3 JAG1 AGT WNT3 OMD PODXL JAM3 COL27A1 CCL7 PTHLH COL5A2 NRG3 PROK1 COL22A1 EPHA1 BMP2 APELA IGF2 IGFL3 PDGFRA FAS NPPB TNFRSF17 BTC SPP1 FPR2 PF4 PDGFRB ADORA1 MST1 EPHA3 FGF18 CCR5 CD40 CXCR2 CEACAM1 EDA CD72 CD44 EFNB2 CER1 COL8A1 COL21A1 CCR4 CALCA NTRK1 NRG1 SAA1 COL6A1 FGFR3 HLA-G CCRL2 CD1D MMP2 GLP2R ADORA2B CEACAM5 COL24A1 MDK NPPA MSTN RLN2 CCL21 SEMA4A POMC CXCL17 CD160 CSF2 DLL3 GDF9 TYRO3 CCL19 NRTN TIMP1 DLL4 FGF2 COL12A1 NOTCH4 CCL1 INSL3 EPHB2 IL16 COL15A1 LEFTY2 CRHR2 LRP5 CD8A DSG1 HLA-B IL13 HLA-E MET TNFRSF10A FCGR2A EREG FGFR2 HGF TBXA2R CHRNA7 TNFSF4 GAL FBN1 IFNL1 ACKR1 FGFR1 TNFSF15 CD40LG CXCL12 CD80 CCL2 PDCD1 SELE FCER2 COL6A2 FGFR4 COL26A1 NTF4 CD2 IFNE

Column: Table_2.xlsx-Sheet1-Unnamed_5
Caption: Click here for additional data file
Genes (478): CELSR3 IL1RAPL1 TNFSF9 IL33 CD200R1 PSAP MC3R ADRB2 NTRK1 TNFRSF14 VEGFC CNR2 MC1R EFNB1 CXCR5 IL1RN TYRO3 CCR2 CCL4L2 GHR DSG2 PLAUR PDCD1LG2 IL26 AIMP1 SEMA6D FLT3LG EDNRA ACKR4 TNFSF8 GDF6 BMP6 HLA-E IL36B CCL19 MRC1 GRIN2B ALOX5AP IL17A IL1A NOTCH2 ARF1 NRG1 AVPR1A IL15 SST CXCL12 PTGER4 CXCR2 EFNA5 OXTR KIR2DL3 SMO ULBP2 KLRC2 CADM4 ADCYAP1R1 FGFR3 CD80 IL6 EPHA8 MSTN AMH BDNF MCHR1 FGFRL1 CCR1 RXFP1 ENHO CD24 INHBE SIGLEC1 UCN3 CKLF BMP5 PRLHR CSF2 ADM ENTPD1 CELSR2 CAMP GDF11 CSF3R LIF IL22 LGR6 LILRB4 JAM3 FZD10 GDNF NMUR1 PGF CCL18 INSL5 CCL5 SEMA4G GAL SORL1 FZD3 MRC2 HBEGF GPRC5B ERBB4 PTPRR APLNR SEMA7A NTS SIRPA KDR JAG1 HRH4 TNFRSF1B EFNB2 GRPR IL7 NOTCH1 FZD4 FGF9 IL13RA2 SLAMF1 DSC1 CD209 MST1R ACKR1 EPHA5 ANGPT1 VIPR1 PDGFC TNFSF10 EPGN JAG2 IGFLR1 VIPR2 IL17C HCRTR1 MS4A4A RSPO4 ICOS NPR1 EPHA4 IL10 CXCR4 FZD8 TNFRSF1A IL37 NPY2R EDA2R TNFRSF4 ALCAM CD44 OSTN COPA FGF5 CSF1R PTH1R BMP7 NPY5R AGER EPHA2 PTH2R CD38 CXCR1 RIPK1 TGFBR3 FZD5 LEPR WNT11 IL24 CALCR L1CAM CRIPTO CD226 CD22 NCAM1 IL36RN DLL3 SORT1 ADM2 SIGLEC10 TEK CXCL6 MICB FZD2 GALP CCL23 CCR9 LTBR IL38 TGFA LGR4 SLC7A1 GUCA2B TNFRSF11A DAG1 DLL4 SSTR1 EPHA3 TGFB1 GPI IL21 EPHA7 INHBA KL PDGFRB GAS6 MC4R MARCO EPHA6 DSC3 LILRB2 CXCR3 SEMA3A SELL CD70 CX3CL1 CCKBR EPHA1 EFNA4 CD86 FAM3B CLEC4M SEMA3C NPPB CD47 DPP4 ACVR2B PILRA IL3 ANGPT4 BMP2 APLN GDF7 LDLR CCR10 INSL3 IL2 XCL2 CEACAM1 CCL17 PTN CD177 CLEC2D CXCL5 CADM1 CRHR2 NTF4 FZD1 GALR1 PROK2 CXCL9 RSPO3 CXCL16 TNFRSF10D CD40LG CD34 MET RPS19 CD96 BMP4 KIR3DL2 GDF5 IL4 TNFRSF12A CEACAM5 NAMPT SEMA3F CCR5 PLXND1 NPR2 MIF SLC1A5 SELE PTPRS YARS1 EPHB4 HEBP1 WNT5B SELPLG KLRF1 IL11 FGFR4 EPOR IL34 KISS1R CCL20 GRN EFNA3 MICA CCR4 GDF10 NGFR ERBB3 ADGRG3 C3AR1 RAET1L BMP3 HAVCR2 IL18 OGN TIGIT FCRL4 PROKR1 EPB41L1 CSF3 CD83 FGF7 IL13 ESAM IL36G PLXNB3 NTRK3 ADGRE5 BMP8A GHRHR ADGRV1 AVPR2 PTPRK KIR2DL1 AREG EPHB3 XCL1 KLRK1 CD274 NOTCH4 PTPRZ1 WNT3 PDGFD CCL26 FPR2 GUCA2A CCL4 ULBP3 AGTR2 WNT5A SPN DLK1 INHBB WNT3A ASGR1 LRP1 WNT7A CCL3L3 GHRL IL5 VEGFA FGFR1 COLEC12 IL15RA RAET1E GRIN2C FASLG EPHB1 CR2 CCR3 UCN2 ROR2 CCL14 AGTR1 FPR3 CCL27 RSPO2 NRG4 RARRES2 TNFRSF25 CCL28 HGF GCGR GDF3 VEGFB FGF23 LSR NPPC NTRK2 CCL11 TNFRSF18 TNFSF11 CD244 SCGB3A1 FAM3C TNFSF13B TMEM219 CCR7 HRH1 GLG1 QRFPR ANTXR1 KITLG NTF3 IL16 IL1B TNFRSF9 PRLR CCL13 OSM CEACAM8 MRGPRX2 IL19 ROR1 LTB EGFR KLRC1 SCTR KLRG1 GHSR CEACAM6 IGF2R FLT1 EDAR NPY1R DSC2 KIR3DL1 BDKRB1 IDE ALB WNT4 FAS TNF TNFSF13 IGF1R FPR1 LCK DDR1 CSF1 EGF NODAL BMPR1A APP LEAP2 GCG FLT4 ALK BTC CCL2 P2RY6 SEMA4C CD58 NPR3 CLCF1 C5AR2 NETO2 ADGRG5 CCL15 EFNB3 PRLH SIRPG ULBP1 ITGAL C5AR1 XPR1 SLURP1 AXL PRL WNT2 GPHA2 CD1D VSTM1 CCL3 NCR3LG1 EPHB2 RAET1G FGFR2 BST2 CCL7 IL20 NOTCH3 SEMA4D BAG6 RSPO1 CCR8 GPR35 ACKR3 CCL8 PDGFRA GPRC5D LILRB1 HCRTR2 TNFRSF17 F11R

Column: Table_1.xlsx-Sheet2-Unnamed_1
Caption: for hypoxia were collected from Msigdb (25). Detailed pathway-related gene markers are shown in **Table S1**  Click here for additional data file
Genes (556): ISG15 IFNA5 IL31RA IL3RA PLAC8 IL36R IFNA2 TGFB1I1 PTGS2 CCL14 TGFB3 CD80 PGF PGM1 CD48 IFNLR1 LDHA GLRX IL27 CCND1 ACKR3 CXCR6 CCR7 KLHL24 CCR1 CCL20 P4HA1 IL2RA NRP1 LAG3 IL12RB2 PDCD1LG2 EPO KDELR3 BMP10 VIM DPYSL4 CCL3 IL13RA1 NECTIN3 TNFSF14 LDHC TNFRSF25 TGFBR3 CD40 IL1B GPI CD40LG TLR2 CCL22 IL7R IL1RN PNRC1 TIPARP SLC25A1 CCL25 F3 IL26 TNFSF10 CXCL6 HDLBP IER3 IFNL2 IFNB1 IFNL3 CD2 IL36G SLC2A1 ATP7A TNFSF8 DTNA TIPE3 IGFBP3 GPC4 IL17RA TGFBI FBP1 LALBA SDC3 CCL23 VSIR BMP3 CD14 LOX IL12A TNFAIP3 GAPDH MT1E HLA-E CXCR4 CAVIN1 CCL24 SCARB1 CCR3 CD19 PTGES XCL1 CD226 PDK3 GCNT2 PPP1R3C HLA-DQA1 IL13RA2 BCL2 IL17RC IRF7 CSF2RA EPOR CCNG2 CASP6 HK1 ZNF292 NDST2 MAFF PPP1R15A CXCL5 B4GALNT2 OAS1 HLA-DQA2 HS3ST1 TNFRSF10C KLF6 CD244 RSAD2 IFNA10 CCR2 IDO1 MX2 TNFRSF1B PRKCA CA12 NEDD4L IL37 EDN2 CCL27 TPBG IL17REL TGFBRAP1 CSF1 MAP3K1 IL9R IFITM3 CCR5 PGAM2 HLA-DOB ENO2 IL22RA2 GAA CXCL3 IL1A HLA-DQB1 ALDOA GZMB HLA-DOA SULT2B1 TNFRSF11A GPR146 HLA-DPB1 PPARG HLA-DPA1 TNFRSF9 IL11RA IL34 RBPJ TNFRSF17 INHA JMJD6 IL6R TNFSF12-TNFSF13 IFNA7 TNFRSF8 BMP7 ANKZF1 PLA2G2A ICOS STC2 CCL28 IL1RAPL2 CSF3 STAT1 CITED2 IL1R2 ADORA2A CCN2 GPC3 AIM2 IFNK PRF1 S100A4 TNFAIP1 KIF5A BMP8A BMP6 TNFRSF11B TNFRSF6B MMP7 CCL17 CXCR1 HMOX1 CCN5 CD8B IFNA4 CD200 SIAH2 HLA-G HLA-DQB2 PFKFB3 CXCL16 VLDLR MT2A IDS CXCL14 PLA2G2D ENO1 CXCL17 PPFIA4 ZFP36 DCN IFNGR2 IL6 IL17F VTCN1 CCRL2 TIGIT IFNA8 IL4I1 CP RETNLB BMPR1A CD276 AHR PDCD1 TNFSF9 TNFSF4 IL10 CSF2 KDM3A IL15RA CXCR3 ANGPTL4 TNFSF13B GALK1 NDRG1 IFNG DDX4 PKLR TNFSF18 TES CD44 HLA-DMB CCL7 ILKAP CCN1 PGK1 CD200R1 AKAP12 IL1R1 DDIT4 LARGE1 IL10RA IL17B EFNA1 TNF IL21R KLF7 CD70 IL17RD ICAM1 ICOSLG TNFRSF10B TMEM45A VHL ADM TIRAP IL18R1 IL19 IL2RG OAS2 HOXB9 ILK IL36RN CX3CL1 IGFBP1 HLA-DMA TKTL1 PHKG1 BTLA IL36B IL3 BCAN B3GALT6 TNFRSF1A IL16 HHLA2 CD274 PGM2 UGP2 STBD1 TNFAIP8 CSF1R TNFRSF13B TGFBR2 LXN HAVCR2 TNFRSF21 IL10RB IL11 CXCR5 NCAN CD27 XPNPEP1 CD160 GCK TIPE2 TNFRSF12A IL7 CDKN1C BRS3 BNIP3L IL15 OAS3 TPO BMPER IL20 PPARGC1A VEGFA KIR3DL1 BHLHE40 IFNA21 ENO3 NOX1 ANXA1 IFNA14 CCR9 DDIT3 ILF3 IL18 SDC4 BMP4 CCL4L1 BMPR1B TNFSF12 NR3C1 GYS1 CHST3 CCL5 TNFAIP6 B2M SLC6A6 IFNAR2 FOSL2 CCL1 MXI1 CCL4 BMP15 IL23A HAS1 IFNA16 HSPA5 IL18RAP ANXA2 IL12B AMPD3 CD28 IL22RA1 LAIR1 TAP1 CCL3L3 IFIT3 TNFSF15 GRHPR HEXA ILF2 SRPX SLC2A3 AK4 HLA-C CTLA4 HLA-DRB5 HFE GPC1 HLA-A CCL8 IFIT1 IL20RB GNLY BMPR2 ADORA2B TGFB2 LGALS9 SDC2 CXCL11 IL25 PDGFB CDKN1B DUSP1 WSB1 TGM2 IL1RAP IFNA1 ETS1 RRAGD HK2 CD86 TNFRSF10A IL17RE EFNA3 IFNA13 MIF CXCL2 IL22 XCL2 COL5A1 CXCL8 CCL18 SLC2A5 TBX21 PFKL IL2 IL13 TGFB1 IFNE IL38 CDKN1A TNFSF11 JUN IFIT2 ALDOC PLIN2 PKP1 CCL15 IL4 CSF2RB FOXO3 BST2 RORA HACL2 REL HLA-F CCL16 IL5RA CCL3L1 LGMN BMP5 IL6ST CCR6 PCK1 CXCL12 BMP2K IL18BP IL33R IL12RB1 ERO1A IL23R EGFR IL17C IL33 NAGK IFNW1 PYGM ATF3 SAP30 IDO2 PIM1 TNFRSF14 TGFA IL24 PLAT SELENBP1 TPD52 ILDR2 HLA-DRA IL4R CAVIN3 IL21 CXCL1 IL2RB IFNA17 CX3CR1 IFNAR1 TNFRSF18 STC1 IFNL1 SLC37A4 GZMA BMP1 PFKP IRF1 TPST2 CCL11 PLAUR BTNL2 BTG1 EXT1 BGN CCL26 CXCR2 CCL13 CCR10 CXCL13 TMIGD2 IL32 NDST1 IL17D CXCL9 ALDOB GBE1 NOCT TIPE1 ILDR1 P4HA2 CCR8 BMP8B ISG20 ERRFI1 ITGA2 CAV1 BLNK PDK1 MYH9 FAM162A CCL2 TGFBR1 NFIL3 IL5 HLA-B CCR4 BMP2 IL17RB IL20RA TPI1 CCL21 IL27RA TNFRSF10D PAM TNFRSF13C HLA-DRB1 SLAMF1 SERPINE1 MX1 IRS2 TNFRSF19 GAPDHS TNFSF13 IL1RAPL1 CSRP2 CSF3R PRDX5 IFNGR1 CD58 CXCL10 IL36A FOS CHST2 TNFRSF4 SELP

Column: Table_3.xlsx-Sheet2-Table-S3_The_Coefficient_of_the_Risk_Factor
Caption: Click here for additional data file
Genes (27): HGF TIMP1 MIF JAG1 EGFR FGFR1 COL4A1 LIF CCL21 FZD4 LAMC1 LIFR SEMA3C COL5A2 TNFRSF1A LTB TNFSF14 SEMA3A JAM2 HRH1 IGF1R SCGB3A1 LAMP1 SPN CD99 IL15RA ITGAL
